Paper: PMC4591814
Source: Rummagene, which extracts columns of genes from supplementary tables. Genes are given as human symbols even where the study used another organism, and not in the table's order.

Column: zbc24278.nxml--Protein
Caption: the A, B, and C BRCA1-associated complexes related to homologous recombination (Fig. 9A and **Table 3**)  Recombination proteins identified in the POLN complex by LC-MS/MS analysisProteins from gel sections were identified by LC-MS/MS. The gel sections were approximately equal size. No peptides were detected that matched HELQ or proteins in the FA core complexPOLNBRCA1BARD1PALB2BRCA2FANCJCtIP
Genes (6): BARD1, BRIP1, BRCA1, POLN, PALB2, BRCA2
